Paper: PMC7069205
Source: Rummagene, which extracts columns of genes from supplementary tables. Genes are given as human symbols even where the study used another organism, and not in the table's order.

Column: 12885_2020_6693_MOESM2_ESM.xlsx-HGSOC-Gene2
Caption: the included patients is shown in Fig. 3. Ten mutated genes were detected in 9**2**  Additional file 2: Supplement Table 2. All information on patients enrolled in this study
Genes (8): RB1 KRAS STK11 RAD51D ARID1A BRCA1 BRCA2 FGFR2

Column: 12885_2020_6693_MOESM1_ESM.docx-0-Small_nucleotide_variant_and_indels_from_DNA
Caption: Mutational and copy number analysis was carried out using the Illumina TST-**1**  Additional file 1: Supplement Table 1. Table of 170 genes evaluated in the NGS multi-gene panel in this study. The gene panels cover 170 cancer-related genes for mutational analysis and 59 genes for copy number analysis
Genes (18): ATM BRCA1 AKT3 BCL2 AXL APC BRCA2 AKT1 ABL1 ATR AKT2 ALK BARD1 BAP1 BRAF BCL6 AR ARID1A

Column: 12885_2020_6693_MOESM1_ESM.docx-0-Small_nucleotide_variant_and_indels_from_DNA_1
Genes (22): CCND1 CDK6 BRAF CCNE1 CDK4 BRIP1 CHEK1 CD79A BRCA2 BTK CD79B CARD11 EGFR CCND2 CDH1 BRCA1 CDKN2A CDK12 CEBPA CSF1R CHEK2 CCND3

Column: 12885_2020_6693_MOESM1_ESM.docx-0-Small_nucleotide_variant_and_indels_from_DNA_2
Genes (21): CTNNB1 EZH2 ERCC2 CSF1R ERG EGFR ERBB4 EML4 ETV1 CREBBP ETS1 ERBB3 ABRAXAS1 ERCC1 CHEK2 EP300 DNMT3A CHEK1 ERBB2 DDR2 ESR1

Column: 12885_2020_6693_MOESM1_ESM.docx-0-Small_nucleotide_variant_and_indels_from_DNA_3
Genes (23): FGF1 FGF6 FGF10 FGF3 FGFR2 FBXW7 ETV5 FANCI ETV4 FGF9 FGF23 FGF7 FGF14 FGF8 FGFR3 EWSR1 FGF4 FGF2 ESR1 FGFR1 FGF5 ERCC2 FANCL

Column: 12885_2020_6693_MOESM1_ESM.docx-0-Small_nucleotide_variant_and_indels_from_DNA_4
Genes (24): KDR JAK2 FGFR4 GEN1 FGFR3 FGF7 FGF9 HNF1A GNA11 FGF5 GNAS FGF6 IDH2 FGFR2 FOXL2 HRAS FLT3 GNAQ FLT1 FLI1 INPP4B FGF10 FGF8 IDH1

Column: 12885_2020_6693_MOESM1_ESM.docx-0-Small_nucleotide_variant_and_indels_from_DNA_5
Genes (23): FGF19 MDM2 MLLT3 MDM4 MET KDR MLH1 FGF23 KIT MRE11 MPL FGFR1 KMT2A JAK3 FGFR3 MSH2 MCL1 MAP2K1 FGFR2 KIF5B FGF14 KRAS MAP2K2

Column: 12885_2020_6693_MOESM1_ESM.docx-0-Small_nucleotide_variant_and_indels_from_DNA_6
Genes (23): NOTCH2 NBN NOTCH3 MUTYH NRG1 MYD88 MTOR MSH6 MYCL NRAS KIT MYC JAK2 NTRK1 NOTCH1 LAMP1 MDM2 FGFR4 NF1 NPM1 MYCN MSH3 KRAS

Column: 12885_2020_6693_MOESM1_ESM.docx-0-Small_nucleotide_variant_and_indels_from_DNA_7
Genes (23): PAX3 PTPN11 MYCN PIK3R1 PDGFRB PIK3CB NRAS NTRK3 PIK3CA RAD51 PIK3CD PMS2 PPP2R2A PAX7 PIK3CG PDGFRA PALB2 MYCL PTCH1 MDM4 MET PTEN MYC

Column: 12885_2020_6693_MOESM1_ESM.docx-0-Small_nucleotide_variant_and_indels_from_DNA_8
Genes (24): PPARG PIK3CA STK11 ROS1 PDGFRA RAD51D RPS6KB1 TERT PTEN RAD54L SRC SMO SMARCB1 RAD51C RET RB1 RAF1 PIK3CB SLX4 SMAD4 RAD51B RICTOR PDGFRB NRG1

Column: 12885_2020_6693_MOESM1_ESM.docx-0-Small_nucleotide_variant_and_indels_from_DNA_9
Genes (19): SMO TERT RAD51B RAD51D RAD54L SMARCB1 TFRC RAD51C SRC ROS1 RAF1 RB1 STK11 RPS6KB1 SLX4 RICTOR TMPRSS2 RET SMAD4

Column: 12885_2020_6693_MOESM1_ESM.docx-0-Small_nucleotide_variant_and_indels_from_DNA_10
Genes (12): RET TET2 RAF1 TSC1 XRCC2 TMPRSS2 RICTOR TSC2 TFRC VHL TP53 RPS6KB1
